Paper: PMC8978579
Gene lists read by software from the paper's tables and supplementary files (Rummagene). Names were converted to human gene symbols, whatever the organism studied; row order is not kept.

Column: ijgm-15-3525.nxml--Regulators
Caption: YTHDF1, and YTHDF2 were identified as the independent risk factors (Figure 3B and C). **Table 3**  The Risk Regression Coefficients of 5 m6A-Related Genes for Establishing the Risk ScoreKIAA1429WTAPMETTL3YTHDF1YTHDF2
Genes (13): HNRNPC ZC3H13 RBM15 METTL3 YTHDF1 FTO YTHDC1 WTAP ALKBH5 METTL14 VIRMA YTHDF2 YTHDC2

Column: ijgm-15-3525.nxml--ENSEMBL_ID; ijgm-15-3525.nxml--Symbol_ID
Genes (5): VIRMA YTHDF1 METTL3 YTHDF2 WTAP
